Source: Rummagene, which extracts columns of genes from supplementary tables. Genes are given as human symbols even where the study used another organism, and not in the table's order.

Genes (9): CCL3, CCL4, CXCL10, IL17A, IL18, IL2, IL22, IL6, IL9
Column: fendo-14-1168552.nxml--Cytokine
Caption: cytokines. Indeed, co-housed B6 mice demonstrate robust elevations in over 20 inflammatory cytokines ( **Table 1**)  Inflammatory cytokines directly and indirectly stimulate bone resorption and suppress bone formationIFNγTNFαIL-1βIL-2IL-6IL-9IL-15(R)IL-17AIL-18IL-22IL-23G-CSFGM-CSFCCL3CCL4CXCL10

Paper: PMC10210590
